Paper: PMC12276307
Source: Rummagene, which extracts columns of genes from supplementary tables. Genes are given as human symbols even where the study used another organism, and not in the table's order.

Column: 41467_2025_60902_MOESM3_ESM.xlsx-CRCLM_sc-gene
Genes (51): AGR2, ANAPC11, AREG, ATF3, BANF1, BCL2A1, CCL20, CEACAM5, COX7C, COXFA4L3, DYNLL1, EEF1D, ELOC, ENY2, FCER1G, FOS, GZMA, IER3, IFI27, IL32, KLF6, LCN15, LCN2, LOC112694756, LY6G6F-LY6G6D, MYL6, NDUFB11, NDUFS5, NKG7, NPM1, PFDN5, PTCD1, RBIS, RPL10, RPL11, RPL22L1, RPL38, RPL41, RPLP0, RPS24, SARAF, SAT1, SLC39A4, SMIM22, TYROBP, UBA52, UBC, VIM, VPS28, YBX1, YWHAZ

Column: 41467_2025_60902_MOESM3_ESM.xlsx-CRCLM_sc-symbol
Genes (50): AGR2, ANAPC11, AREG, ATF3, BANF1, BCL2A1, CCL20, CEACAM5, COX7C, COXFA4L3, DYNLL1, EEF1D, ELOC, ENY2, FCER1G, FOS, GZMA, IER3, IFI27, IL32, KLF6, LCN15, LCN2, LY6G6F-LY6G6D, MYL6, NDUFB11, NDUFS5, NKG7, NPM1, PFDN5, PTCD1, RBIS, RPL10, RPL11, RPL22L1, RPL38, RPL41, RPLP0, RPS24, SARAF, SAT1, SLC39A4, SMIM22, TYROBP, UBA52, UBC, VIM, VPS28, YBX1, YWHAZ

Column: 41467_2025_60902_MOESM4_ESM.xlsx-Jurkat-gene; 41467_2025_60902_MOESM4_ESM.xlsx-Jurkat-symbol
Genes (5): DGUOK, HNRNPDL, PTPRC, PTS, RPS24

Column: 41467_2025_60902_MOESM4_ESM.xlsx-Jurkat_stim-gene; 41467_2025_60902_MOESM4_ESM.xlsx-Jurkat_stim-symbol
Genes (6): ARHGEF1, DGUOK, PPP1R12A, PTPRC, PTS, RPS24
